Source: Rummagene, which extracts columns of genes from supplementary tables. Genes are given as human symbols even where the study used another organism, and not in the table's order.

Genes (51): ACOT7 ADAMTSL1 ADARB2 ADCK1 ATPSCKMT BRINP2 CARMIL1 CDIP1 CHRM2 CMTR1 CNTN6 CORO1C CUX1 DGAT1 DYSF FBN3 GC GLRA1 GTF2H2 ID2 KLK14 LALBA LRRTM4 MANBA MELK MGST1 MPP7 MRPS30 MS4A13 NBEA PDRG1 POLD4 PTBP2 RORA SAMD4A SAMD5 SFR1 SHTN1 SNAPC1 STUM TFPI2 TMEFF2 TRIM25 USP24 WIPF2 XKR9 YTHDC2 ZFPM2 ZMIZ1 ZMYND8 ZNF469
Column: 12711_2020_Article_538.nxml--Nearest_gene_distance

Paper: PMC7137482
